Paper: PMC10790647
Gene lists read by software from the paper's tables and supplementary files (Rummagene). Names were converted to human gene symbols, whatever the organism studied; row order is not kept.

Column: jir-17-279.nxml-Table_2-Symbol; jir-17-279.nxml-Table_2-Gene_Id
Genes (18): CD177, LHX4, HBM, PCOLCE2, HBB, AHSP, OLAH, HBA1, TREML4, CA1, ALAS2, SELENBP1, HBA2, KRT1, PCSK9, FAM20A, SLC4A1, SPATC1
